Paper: PMC8469465
Gene lists read by software from the paper's tables and supplementary files (Rummagene). Names were converted to human gene symbols, whatever the organism studied; row order is not kept.

Column: molecules-26-05512.nxml--Unnamed_0
Caption: depicted increased mRNA levels for NDST1 and 2, but not NDST3 and 4 (see **Table 1**)  Relative gene expression profile (% GAPDH) of different HS isolates from human lung in relation to GAPDH expression. Relative patient-specific mRNA expression levels of syndecans (SDC) 1,2,3,4; glypicans (GPC) 1,2 3,4,5; sulfatase (SULF) 1,2; O-sulfotransferases (OST) 2OST, 3OST-1,3OST-2, 3OST-3A1, 3OST3b, 3OST 4–6, 6OST 1–3; heparanase (HPSE); and N-sulfotransferase (NDST) 1–4. mRNA of five different donors are depicted in relation to the housekeeping gene GAPDH as mean ± SD with n = 3SDC1SDC2SDC3SDC4GPC1GPC2GPC3GPC4GPC5GPC6SULF1SULF22OST3OST-13OST-23OST-3A13OST-3B13OST-43OST-5OST66OST-16OST-26OST-3HPSENDST1NDST2NDST3NDST4
Genes (17): NDST1, SULF1, NDST3, SDC1, SDC4, SULF2, GPC5, GPC1, NDST2, GPC3, GPC2, HPSE, GPC4, SDC3, SDC2, NDST4, GPC6
